Paper: PMC11984884
Gene lists read by software from the paper's tables and supplementary files (Rummagene). Names were converted to human gene symbols, whatever the organism studied; row order is not kept.

Column: ADVS-12-2411869-s001.xlsx-Sheet1-id
Genes (659): PSCA MUC12 HSF2BP HHIPL2 PGM5 PIERCE1 AGMAT CCDC158 SLC22A3 TMPRSS4 HNF4A IL1R1 MYOCD CA9 C4B PHOSPHO1 NCAM1 ADAM12 PRR15L ST14 OR8D1 CLDN14 WNT10B HMGCS1 SERPINB5 ZNF385A NOTCH3 PDZK1 FDFT1 BDKRB2 ANO2 PCK1 PZP MED12L RAB11FIP4 EPB41L3 TMCC3 EPCAM SLC7A8 CFAP74 LBH KIF17 COL11A1 MSMO1 TNFAIP2 PDE2A RASGRP3 SLC6A3 MCM3 EBP GABBR2 SLC9A2 PCED1B MIPEP FGFBP1 INO80C HAVCR1 TTC24 NYAP1 CBX5 APOBEC3C SLC22A9 CKB CAVIN1 S100A4 CPNE5 OOSP3 C4BPB CSF1R PHEX EHF PTMA SH2D5 ADGRG5 EPB41L1 COX16 CCDC80 RTN4RL2 PIWIL3 MARCHF10 TRIM40 LGR6 MAOB DIO2 LY6K FAM124A MYL9 TNNC1 POP1 RHAG GSTM1 RASGRP2 PSTPIP2 TMEM52B ZG16 MAFB SRL IGFBP3 ELAPOR1 UNC5D GKN2 KANK4 PLAAT4 CNGB1 CACNG8 FGB SLC12A3 C6orf132 WNT1 IDI1 PLAAT2 IRF6 MOGAT3 TSPAN2 DGKI STRA6 PLEKHG6 CFAP57 SLCO2B1 OLFML2B CREB3L1 CDKN1C SLC1A7 CA12 CAPN11 ELF3 C3 B4GALNT2 COL4A6 PTDSS2 BIRC7 HDGF FSTL4 OSBP2 TFR2 SACK1B C4BPA IGFBP4 PRKCB CLRN3 CDH1 MYO1G ANK3 TNFSF9 MYBPHL KRT18 SPATA17 INPP4B LPAR5 ANXA8 KRT17 GLP2R S100A2 CYSRT1 C13orf42 MARCKS IFITM2 GJB2 TCN1 HSPB1 MMP19 SYNC NFATC4 ALPP FBN2 KLF17 C11orf86 TIMP3 ECM1 FDPS RARB SHANK3 ITGB6 RASA3 C1R ALG9 C4orf50 ATP8B4 PDGFRB TCF4 TSPAN10 TSPAN1 EBI3 CXCL11 MYO1A OLFML1 FAM43A DISC1 CMKLR2 C2CD4C VWA5A MYLK UBAP2L SULF2 TNFAIP6 TET1 ANPEP SMARCA1 AQP3 VIT BHLHA15 PRSS23 SLC12A1 FAM81A CA11 KCNQ1 PRAME SPOCK1 KLF5 OR51E2 CRISPLD2 PPP1R14D CLIC5 UCP2 LSAMP ADGRG1 C14orf180 SPARC NCF2 FYB1 KRT34 SEMA3G MCM5 IL7R PLEKHG4B ZNF347 MARCO P2RX3 RORC CPS1 HSD17B7 RBP4 STING1 CRYAB TTYH2 PKD2L1 LDLRAD1 GPR37L1 F2R EDN1 IL32 COL9A2 ENO3 SREBF1 VDAC1 TSPAN8 FUOM PIK3AP1 OASL PCARE CERS4 OAS1 CYP27C1 CD300H AXIN2 TGM4 S100A16 SERPINH1 GPRC5B B3GNT3 CPA4 ARSL ARHGEF6 NEK10 INPP5J ANP32E HES2 CALD1 ZDHHC1 NEK11 UPK3B CCDC51 MRPL23 GIPC3 THPO CXCL10 ABCC11 TRIM54 PSG4 OR8G5 CRYBG2 SBK3 MUC3A SLC6A9 KCNAB1 HMCN1 RASGRP1 VWF VIPR1 CPA2 SCN8A HPDL MAP3K15 TERT SQLE LYPD1 ZNF503 TBC1D28 RAB40A LMO1 SLC7A7 S100A14 CREB3L3 TNS4 SYTL5 SLA SCNN1A SFN ANKRD2 WNT5A C1QTNF6 PLIN4 ERVV-2 LAMA1 KPNA7 MISP DES AOX1 ANKRD34B MYPN AMY2B ACY3 PLS3 PLCH2 THSD7B MEOX1 ZNF860 FAR2 TPO CDH5 TACR1 C14orf132 FOXN1 TYMP CLSTN2 GPR35 EDAR CD24 HDC DEPP1 S100A3 SGK1 ZBED2 TAS2R1 KRT15 XDH NID2 CYP2B6 IL6 ASZ1 MYT1L RASGRF1 CFAP45 CDC42BPG SORBS2 RBM12 OR51C1 SLC51B CDH17 SPON2 PRDM1 EPS8L3 RASSF5 HNMT SP6 MARCKSL1 XKR4 LRRC38 NT5DC2 SLC2A5 HTR1D ALOX5AP C5AR2 PPFIBP2 KRT20 TVP23A ANXA13 KRT16 GAS7 ANGPTL2 PKM DBNDD1 MMRN2 PGGHG CCDC177 TUBA4A TRIM29 GPRC5A TCF7 TRIM31 CHRNA4 ERP27 NPY4R MATK SACK1A ACTL8 SPINK5 MYO1E TENM2 FSTL3 PHETA2 FGFR2 GJB5 MYLK3 OLR1 LOC122539214 TGFBR1 IQANK1 INAVA BEGAIN ALDH3A1 MYEOV TGM2 SERPINB7 ACE2 WDR44 RASSF2 HSPA2 DUSP9 SRPX TFRC ISM1 MYO16 NFE2 GJB3 SEMA5A MX1 NINJ2 ANXA3 PI3 SOX4 MYO7B LRCH2 TM4SF4 P2RX1 AOC1 MRGPRF INHA ATP6V0A4 INSIG1 NR2F2 LDLRAD4 THRSP SVOPL RBM3 TRABD2B EMP2 CLDN19 FGD3 PLB1 TNXB NUAK2 RYR3 TUB HSPA1B RNF223 HSPA1A ALPK2 AVPR2 OLAH GATA1 NES HPD SLC39A10 PCYT1B SEPTIN4 FGF1 COL15A1 CFAP52 VWA3B DIO3 SCARA5 CKMT1B EFCAB12 RBMX FOXQ1 KCNK5 TENT5B PRSS36 FN1 CARD6 CNGA3 DDC CRLF2 LMTK1 C3orf49 CELF2 ABHD12B CTSS SUGCT INSYN2B BCL2L15 SPATA31H1 APOBEC3B CCDC144A AQP1 KCTD12 SIRPA MUC17 MYH15 PSG5 GPR34 SCD ACVRL1 CCDC102A NDRG1 ROBO2 DHCR7 ANKRD40CL CHML NPTX1 ABCC9 AMIGO2 EDN2 C1orf116 SMIM24 LDHA ZNF665 TRIM47 KCNU1 FOLR1 RPGRIP1 SBK2 SPINK1 GNG4 SRMS TMEM255B DHX9 IGFBP1 TUBA4B TGM1 PHYHIP RHOB GPM6B WNT7B IGSF5 TOX3 RYR2 TLE2 AKR1C4 KCNJ18 ACSL5 ACAT2 GATB SLC16A6 TGFBI TM4SF20 SERPINE1 PCDH9 HSH2D EFHC2 CGA PRMT1 PRKAR1B DLC1 SLCO2A1 PSAPL1 FASN ALPG GAL3ST1 IGFBP6 CEBPA TRIM15 SYT16 FBXL19 NME1 SUN3 ABO CCN5 ST8SIA3 MB OBSL1 ALPI LRG1 HSD3B7 MUC16 PXYLP1 DOCK2 TNFAIP3 KCNH1 ANO3 CEACAM7 MYOM3 MYO3B PKP3 ADAMTS5 ATP1B1 CGN GDA RASSF9 MMP7 HUNK TMEM156 SCUBE1 ANO1 GAL KRT8 LYPD3 MFAP5 CALHM3 SPAAR CSPG4 SLC43A3 DMRT1 DAB2 FGD5 OPTC TRIM10 ANXA8L1 ARHGDIB GPX3 NRXN2 PRSS56 TNNT1 RIPOR2 SPINT2 RBKS CRYBG1 F2RL1 KRT7 CDA CSDC2 CFAP251 ARNT2 KLHDC7A NSDHL GPR20 CYP24A1 VTN FRAS1 ELFN2 TSPAN18 PSPC1 P2RY2 PLCH1 FABP3 B4GALNT4 GLOD5 SPMAP2 DKK1 KLB HHLA2 PRICKLE2 PLAT CNTFR RAB17 ZNF843 UHRF1 CACNG6 LAMA4 MYH1 CRB2 GPR173 MAB21L4 APOL1 KRT9 TMEM92 KLHL13 TOGARAM2

Column: ADVS-12-2411869-s001.xlsx-Sheet1-Name
Genes (660): AOC1 SLC51B LRG1 COL4A6 KRT9 MCM5 TNFAIP3 P2RY2 ALPP TNFAIP6 LYPD1 GJB3 KRT20 CCDC102A PRSS23 SYTL5 SCD KCNJ18 NPY4R NRXN2 CEACAM7 HNMT HMCN1 MUC3A RHAG THPO DLC1 SACK1B CSDC2 SPARC LAMA1 BCL2L15 SLC12A1 KIF17 GAL SOX4 PHEX CLIC5 CERS4 HNF4A RYR2 IL32 GPR35 DBNDD1 KRT18 ECM1 DISC1 KRT17 PRSS36 MYEOV MYPN HDGF INPP4B GAS7 EFCAB12 SEPTIN4 HSPA1B PKP3 C5AR2 IL6 MAOB HPDL CA12 TRIM29 SRPX THRSP ZNF385A RTN4RL2 FOXQ1 TNNC1 RASSF2 FGFR2 SFN HES2 ACTL8 MIPEP ZBED2 SLC43A3 CREB3L1 VWA5A ABCC9 SLC6A3 NDRG1 TNFSF9 PCED1B VWA3B PIERCE1 PKD2L1 CTSS PTMA MYO3B CLRN3 CPA2 CAVIN1 PLCH1 SPINK5 C3 CYSRT1 SPAAR ZNF843 KPNA7 COL9A2 RAB17 TGFBI UBAP2L TUB PPP1R14D TMEM156 DIO3 GPX3 PLAT RNF223 RORC CCDC177 ELAPOR1 TFRC BHLHA15 EBP STING1 AOX1 NUAK2 TENM2 NINJ2 FOLR1 VIT STRA6 CPA4 SREBF1 HSPB1 IGSF5 SULF2 C1orf116 ALOX5AP RIPOR2 ERVV-2 HAVCR1 NFE2 VWF TAS2R1 C14orf180 APOL1 GJB5 MARCKSL1 FGD5 MYH15 SUGCT CALD1 FRAS1 PHETA2 XKR4 PRAME CFAP45 PRR15L GPRC5B RHOB ABHD12B SBK2 RASGRP1 KLB PRKAR1B NR2F2 TACR1 C3orf49 SLC6A9 OPTC MX1 IGFBP3 ACVRL1 SCARA5 PDZK1 MAP3K15 MEOX1 CDC42BPG COL11A1 SHANK3 MUC16 ANP32E CCDC51 CD24 ANXA3 PLS3 ST14 DEPP1 PZP MYBPHL FSTL3 APOBEC3B CDH1 IGFBP6 CSPG4 SLA GPR34 ATP6V0A4 SLC7A7 ACY3 MARCKS CDA RAB40A HDC NEK10 ANO1 FABP3 HSF2BP MYO16 MSMO1 DGKI SBK3 TCF4 GKN2 CFAP52 ATP8B4 C1QTNF6 DES GPR37L1 DHX9 TTYH2 ALPI ANKRD34B SPATA31H1 TSPAN1 ANPEP IQANK1 C2CD4C RAB11FIP4 PLAAT4 HSD3B7 TIMP3 SERPINB7 WNT5A UPK3B P2RX3 LSAMP LDLRAD1 RYR3 PLCH2 SMARCA1 PCK1 PSPC1 TBC1D28 SCN8A MMP19 UCP2 GPR20 XDH CRLF2 OR51C1 TSPAN2 GPM6B SERPINH1 CSF1R EMP2 FGD3 PDE2A TGM4 ADGRG5 IFITM2 ADAM12 CNGB1 PSCA MAB21L4 TRIM54 PRICKLE2 CELF2 AXIN2 ACAT2 SLC9A2 ALPG ANKRD40CL IRF6 GATB TET1 HUNK CYP27C1 OLR1 ISM1 CARD6 SGK1 SLC7A8 S100A4 FYB1 OLFML2B CYP2B6 CPNE5 SYNC C4BPB DDC MOGAT3 CCDC80 GABBR2 DUSP9 GSTM1 FDFT1 LDHA PLEKHG6 EFHC2 PCYT1B KRT34 MARCO CCDC158 TNS4 TMEM52B KCNK5 SPON2 GJB2 IGFBP1 CKB NSDHL MAFB MYO1G MYH1 FAM81A PAK6 SPMAP2 RASA3 RBP4 ZDHHC1 OSBP2 KRT8 ASZ1 ROBO2 BEGAIN C11orf86 PKM PGM5 EPB41L1 ALG9 ITGB6 PCDH9 PLB1 LBH FGB MRPL23 IDI1 TSPAN8 CNTFR SLC22A9 PLAAT2 FASN IGFBP4 FAR2 ACSL5 CAPN11 TOX3 CHML CLSTN2 TSPAN18 AQP1 KCNQ1 ZNF503 C6orf132 SP6 PDGFRB DKK1 TVP23A NFATC4 EBI3 PRSS56 TLE2 SEMA5A OR51E2 PI3 RBM3 PIK3AP1 ATP1B1 OAS1 HHLA2 NES KCNU1 HSH2D AGMAT KRT7 ZNF860 GLP2R MYLK LGR6 SPINK1 RASGRP3 ELFN2 RBMX C13orf42 HTR1D KLHL13 OBSL1 RBM12 CHRNA4 ARHGEF6 TRIM10 MCM3 TYMP ACE2 LMTK1 C4BPA MB CPS1 GIPC3 SVOPL AVPR2 ARNT2 EHF SLC22A3 TNNT1 CGN TNXB CACNG6 CNGA3 FGF1 APOBEC3C WNT1 HSPA2 OOSP3 TRIM47 NT5DC2 GAL3ST1 EDAR TNFAIP2 CALHM3 LRCH2 EPB41L3 FUOM ANXA8L1 SQLE ALDH3A1 LAMA4 ANO2 SLC12A3 NID2 MMRN2 CREB3L3 TTC24 NCF2 RASGRF1 FAM43A TRIM31 DMRT1 INO80C PIWIL3 SCNN1A AMIGO2 ZNF665 NOTCH3 TMEM255B CACNG8 INSYN2B C14orf132 COL15A1 CGA SCUBE1 BDKRB2 CRISPLD2 PSAPL1 NME1 OR8G5 CMKLR2 SPOCK1 MYO7B AMY2B INAVA KLHDC7A FBN2 ARHGDIB SACK1A MYT1L DIO2 ADAMTS5 PLEKHG4B KLF17 SLC1A7 OR8D1 WNT10B PCARE FAM124A SH2D5 SERPINB5 INPP5J B3GNT3 SMIM24 RASSF9 SPINT2 ERP27 ABO ST8SIA3 SLCO2A1 F2RL1 TPO FN1 MYL9 HHIPL2 DAB2 KRT16 GLOD5 TRABD2B SERPINE1 RPGRIP1 ANXA8 LRRC38 EDN2 PPFIBP2 FGFBP1 MRGPRF TERT IL1R1 PHOSPHO1 SLC39A10 TGFBR1 CCN5 RARB CRYBG2 SRL VTN ZNF347 ZG16 KLF5 FDPS KCNAB1 S100A3 ABCC11 KCTD12 PRMT1 LY6K RASGRP2 SLC16A6 GATA1 MYLK3 AQP3 TRIM15 MED12L TCF7 TFR2 P2RX1 TM4SF4 EPCAM FOXN1 PGGHG MYOCD TOGARAM2 LPAR5 C4B CRYBG1 TGM2 PTDSS2 CA9 ANKRD2 CXCL11 GALNT13 ANGPTL2 MYO1A ENO3 UNC5D C1R CBX5 CXCL10 SYT16 OASL HMGCS1 VDAC1 MFAP5 CFAP251 UHRF1 F2R SPATA17 TRIM40 CDH5 HSPA1A ARSL COX16 MYO1E EPS8L3 TCN1 B4GALNT4 TUBA4A KCNH1 SORBS2 TMPRSS4 HPD CLDN19 RBKS RASSF5 SRMS IL7R GPRC5A ANXA13 MUC12 NPTX1 MISP SLC2A5 CDH17 CFAP57 TSPAN10 EDN1 NYAP1 GDA TM4SF20 WDR44 SEMA3G CRYAB FSTL4 S100A14 CFAP74 SLCO2B1 KANK4 BIRC7 CKMT1B CRB2 VIPR1 MMP7 DHCR7 TENT5B NCAM1 SUN3 LDLRAD4 POP1 KRT15 MUC17 TGM1 CEBPA S100A16 WNT7B TMEM92 FBXL19 TMCC3 PRKCB ANO3 C4orf50 MARCHF10 INSIG1 ADGRG1 GNG4 LMO1 PRDM1 AKR1C4 DOCK2 INHA LYPD3 ANK3 NEK11 S100A2 ELF3 CLDN14 B4GALNT2 HSD17B7 PSG5 CYP24A1 PHYHIP OLFML1 PSG4 MYOM3 THSD7B TUBA4B CCDC144A GPR173 MATK SIRPA OLAH ALPK2 PXYLP1 PSTPIP2 CDKN1C CA11 CD300H PLIN4

Column: ADVS-12-2411869-s002.xlsx-Sheet1-Gene_Names
Genes (69): TCERG1 PCNP SEC61B TSPAN6 GSTP1 ITPR1 GNPNAT1 FERMT2 CLINT1 NUBP1 WDR18 CEP104 SUCLG1 MRPL37 SMC3 GSK3B EIF2B2 TTN MOCOS LPP ARFGAP1 SAMHD1 XPO7 CCDC124 RNF114 H1-10 DYNLL1 PGP METAP1 ELOB HACD3 EXOSC1 PLOD2 NDUFB10 DAD1 AGRN SMARCE1 ANKHD1 ACSL5 SQOR SNX9 DCUN1D1 IDE MKI67 DDOST AAMP C1QL2 TPD52L2 M6PR TNPO1 IST1 RAD50 ECI2 RANBP3 HGS ELOC AKAP8 DDRGK1 CCAR2 MCM4 SRM SDF4 EIF2B4 WNK1 PHPT1 DVL3 NUP88 SH2B3 NKRF
